Source: Rummagene, which extracts columns of genes from supplementary tables. Genes are given as human symbols even where the study used another organism, and not in the table's order.

Genes (7): CYP27A1, NQO1, HMOX1, FAS, CYP7A1, GCLC, GSTA2
Column: molecules-28-02570.nxml--Gene
Caption: was performed using a Bio-Rad CFX96 system (Bio-Rad). The primer sequences are listed in **Table 2**  Primer sequences used for RT-qPCRNrf2NQO1HO-1GCLCGSTA2SREBP-1cSCD-1FASLXRαPPARαCYP7A1CYP27A1β-actin

Paper: PMC10054910
